Source: Rummagene, which extracts columns of genes from supplementary tables. Genes are given as human symbols even where the study used another organism, and not in the table's order.

Genes (10): CDK2, STAT3, PIK3CB, FYN, SIRT1, GSK3B, PPARG, NFKB1, PIK3CA, PRKACA
Column: RA-015-D4RA04941A.nxml-Table_5-Gene

Paper: PMC11809491
